Paper: PMC7467900
Gene lists read by software from the paper's tables and supplementary files (Rummagene). Names were converted to human gene symbols, whatever the organism studied; row order is not kept.

Column: main.nxml--Unnamed_4
Caption: assets in 2015, the year with the largest number of banks in the sample (**Table 1**)  Euro Area Bank Sample. (Total Assets in billions of euros)IEITLVLUMTNLPTSKSIES
Genes (6): BCAM, DKK1, F2, MCAT, SI, STS
